Paper: PMC10299999
Gene lists read by software from the paper's tables and supplementary files (Rummagene). Names were converted to human gene symbols, whatever the organism studied; row order is not kept.

Column: 41467_2023_38810_MOESM5_ESM.xlsx-Supplementary_Data_File_2-Unnamed_1
Caption: and fatty acids such as LGMN, IFI30, PSAP and ASAH1 were differentially expressed (Fig. **2**)  Supplementary Data 2
Genes (2342): CR1 ENSA ATP5MJ PRPF38B TGFBR2 PARP14 HIP1R HEBP2 ADI1 XKR6 FAM117A COX17 JPT1 TBC1D12 FGFR1 PAPOLA SOS2 PIH1D1 RPS3A OSER1 TCL1A RPL27 MVP UVRAG COCH CD55 ZNF664 COPE CLINT1 PPP1R35 MALT1 FAM204A ELOA NECAP1 NPM1 BACE2 PDE7A RBBP4 DCXR LYPLA1 JAZF1 RPL3 TCERG1 GSK3B FRMD8 COTL1 HLA-DQA2 POLB PFN1 PIK3CA HNRNPUL2 NRCAM SUB1 ZFP36L2 TMEM106B RTF2 PEBP1 RSL24D1 SLC11A1 SYK RIPK2 NAGK RAP1GDS1 SRI MAT2A TMBIM6 RNF169 IFITM3 FAM120B U2SURP AKT2 SOX4 FADS3 OSBP MPST CMTM3 MZB1 ATRX COQ8A KDM7A MARCKS RAPGEF1 SPCS2 PSMB9 RNF216 NDUFAF8 HMGCR HDAC2 RPL10A FAM53C SNTB1 SH3YL1 SERPINB8 ARF5 RABEP1 ATG16L2 NOL7 SPPL2B HS2ST1 TMED4 FAM111B SH3TC1 MRPL55 EIF4E2 COA1 ANKRD12 RMND5A TRIP11 CDKN1A KCNG1 SLC39A10 NIFK SLC7A5 HNRNPK GDPD5 RASA2 STT3B CR2 PRKCH ITGAE NUDT4 CCR7 DDX18 CHD7 LAPTM5 ANKHD1 PCDH9 CCDC32 GAS7 TNFSF9 SRP19 CD53 CNR2 ANAPC16 NEK9 SMIM26 USP7 RASGRP2 NABP1 RBM4 SHISAL2A CYP51A1 SETD2 IFITM2 VPREB3 MX2 DPP7 EAF2 RBBP6 DLG1 COX6A1 LAMTOR4 PRP4K RPL31 MORF4L2 TGIF1 VRK1 SSR1 EDF1 ARIH1 MYL12A ADAM15 TRAF3IP3 MGAT2 LGMN QRSL1 HLA-DRB1 SIDT2 TAF15 NKG7 UBE2B PIP4P1 TRABD AIMP1 EPOR URI1 CCDC50 ZNF506 PSIP1 PHF2 AKAP6 PDE4D CFLAR CALHM6 GNG5 CDADC1 TRIM44 CAT JUP ATP6V0E1 UTRN HIGD2A WDFY1 ZNF638 PRKCD SSR4 NT5C ARHGEF7 PLPP3 PACSIN2 CXCR3 RPLP2 ATP5MC3 ANKRD10 S100A10 EIF4H SON TBKBP1 GEN1 KPNA4 RPP38 SCRN1 IL4R DENND2D ZNF92 SNX5 TPI1 BTF3 AIDA RNASE6 YIPF3 RPL8 NR1D2 POLR2A MOV10 RNF114 SPOCK2 RNF19A PDIA3 RCAN3 RPS20 PTK2B CORO2B ARID1B DUSP2 STRBP GABARAP KLK1 DEGS1 UGCG JMJD6 ABCG1 ABHD4 BICD2 UBC PACS1 FCER2 TUSC2 GOSR1 SRP72 ISG20L2 PAXX ADAM10 SH2B2 CALM1 FBH1 FAM241A RPS5 JARID2 UAP1 EZR PIM2 SELENOS ITM2B DIP2B HERPUD1 ADD1 PIK3C2B CEP104 USF3 EXOC8 HSPD1 MSI2 CHI3L2 AKAP7 PEG10 RAMAC IRF2BP2 PBDC1 SUPT16H PABPC4 SATB1 FGD4 SAT1 AFF1 CD200 NFKBIA SUPT4H1 COBLL1 LY75 RASSF1 CEP170 TLK1 PPP1R14A SF3A1 RRP15 MKRN1 EED PKM ISG15 PRKD3 NSUN5 CLTB NHP2 TLR10 CD2AP PPP1CB SCAMP2 FAM50A TPR BAZ2B LSM5 PNISR PRPS1 SH2D2A ARLN BTG1 SRPK2 RNH1 RBL1 ITGB7 PIK3IP1 ABCE1 HIF1A ARHGAP17 OPTN TRAPPC1 HNRNPL MOB4 LTB RNF168 ESD COMMD6 TARDBP HDAC1 ATP5F1D TMEM87B MACROD2 POMP PSAP ARRB2 RASGRP3 CFAP97 DNAJA1 NOP58 EID1 PRDX4 IFI27L2 DYNLT1 ECHDC1 AHI1 TMEM156 SRGAP2 CALM2 CIAO2B CAPN2 ICAM2 MYL6 SETBP1 LCP2 ANXA7 TOMM5 STK17A SESTD1 KCNA3 ZFP36L1 CD99 PTEN AIRE TENT5A SYT11 ZNF507 TBCB SARAF LARS1 STMP1 RBM15 SELENOT DYNLL1 RILPL2 NAPSA C12orf75 DTNBP1 CCDC107 IFRD1 MICAL3 CRIP1 ALG13 SFT2D1 BTG3 EVL CBLB CHUK MAP3K5 PBX4 CCNG1 PRKACB AKIRIN1 LIMK1 XPC ITPR1 SRP9 GTF2I TNFAIP8 TMUB1 ZCCHC10 SENP6 LYZ FPGS DDX6 ADIPOR1 LYPLAL1 DGKG ARRDC4 OAZ1 SINHCAF RAB29 ZCCHC18 CPEB4 GLA IKZF3 TXNL1 KLHL14 PTPN22 MTFP1 PLAC8 MCRIP1 ZNF281 TCF12 CIAO2A SET GPR137 MSN ARID5A RTN3 RNF44 RAB8B ATP5PD JADE1 TCIRG1 PTPN18 HELZ2 TXN2 SDCBP WDR37 WASHC2C TP53INP1 UQCRB DHRS9 RPS23 MAML1 CLIP1 CLEC17A SAR1A THEMIS2 BCAS2 MRNIP CCDC12 SDHD TCAF2 ZBED11 TAF4B BLNK PDP1 RIN3 KBTBD8 CDK12 RPS12 OTUD5 EAPP PKN2 LPCAT1 USP9Y CPNE3 LSP1 H2AZ1 MEX3C KHDRBS2 FBL LBH HLA-A TXNIP SLC37A2 DIAPH1 MEF2A CD44 H2AX B2M ATP5MC1 ARL14EP FCRL5 LRRFIP1 CAPRIN1 HINT1 ITSN2 LSM8 RPL21 MRPL40 GNL3 SH3GL1 TAGLN ZMIZ2 ACSL1 KRAS ARF6 C12orf42 NEB TSPAN17 TNFRSF10A P2RY14 ELOB MYC GNB2 MFNG FBXO21 CCPG1 SCIMP UNC119 WDFY4 MARF1 BCAR3 LCK ZFAND5 WDR75 ETFRF1 FDPS MYO1B BCL10 LILRB1 ATP5F1A ETS1 CD37 FCRLA ATP5IF1 MYO5A REST CCT2 WDTC1 ZBTB20 HCST PIK3CD RHOA UBQLN1 ATIC OSBPL10 DENND1B ATP5PF TRA2B SUZ12 ARHGDIB MT-ND2 LONP2 ZRANB2 TMEM238 MAGT1 EIF4E RPL5 SLC9A7 OGFRL1 NRIP1 THAP2 H3C4 SPINT2 PHACTR1 DKC1 DRAM2 PPA1 HECTD4 RWDD3 RABGAP1L CCDC174 PFDN1 SGPP1 STX11 SLAMF6 CTSH ZBTB16 INO80E STX12 ST3GAL5 TBC1D5 NDUFA6 RPL10 NUCB1 EIF4B H1-4 HOPX CSNK1G2 SENP7 TOX PTP4A2 ABCB4 CLMB SNX6 BAIAP3 DUSP4 SELENOO BTK DNAJB6 B4GALT4 ADGRE5 N4BP3 RAB5IF CHCHD2 UPP1 RAPGEF2 PRXL2C RPRD2 VSIR UBE2A SPON2 HIVEP2 CORO1C ARID3A TRIB1 CHLSN CLK1 RAB1B CXCR5 DLGAP4 COX8A TPM4 PATZ1 PWWP2B NSD3 RAB11FIP1 HSD17B11 H2AC20 DDA1 SEPTIN6 CHD1 GOLPH3 SIK1 CD68 SCX UBE2D3 SEC61B WDR74 MCUB TFEC SLC18B1 NFKB2 TC2N BTF3L4 DBNDD1 APPL1 MICOS13 PPIB SDAD1 CBX3 RELT FBXW7 HES1 RDH14 CCNQ PCMTD1 PARVG TOLLIP PHF20 CD72 KLF2 STAG2 STAP1 TMC6 RPS8 NUP107 BCOR NICOL1 LY96 MECP2 GCNT1 NR1H2 ANKRD49 PBRM1 CEPT1 PPFIBP1 DRAM1 MS4A1 CYBB ATP5MF RBM15B MAPK8IP3 OCIAD1 YPEL2 SELENOK TSPYL2 GPR132 TUT4 PDXP NCK2 TAPT1 NPAT ARHGAP15 WSB1 SLC38A1 CD1C VASP MAP4K3 POM121 STARD3NL DENR MDM4 ABHD14B FCRL3 DDX39B GABPA MRPL41 ATP5PB INO80 RPL27A AGTPBP1 MICU3 GGA2 PSMA1 NUMB ALOX5AP UBASH3B ZCCHC2 ARHGAP32 SELENOH WDR83OS AREG PCNX1 NR4A2 FOXO1 NEU1 BCL11A TRAPPC4 ABHD6 EMB RPL36AL H2AZ2 RAC2 POLR2M STIM2 PLEKHM2 IQSEC1 LYRM4 GLUD1 PTBP3 PIM3 SCPEP1 CEMIP2 BATF RMC1 TRPM7 RBL2 PHB2 SNX10 SAMD4B AZIN1 CHMP7 KHDRBS1 EXOSC6 TRIM22 LILRA4 TCEA1 LRRC25 MAP1LC3A AGGF1 RNASEH2C RSL1D1 ARHGEF1 TASOR CCNG2 BAG1 LRRC8D RPL15 CPPED1 ACTR10 DDX3Y FEM1C SMG7 TCF4 SSBP4 POLD4 FTH1 CTH JCHAIN MIA2 RPL12 ATP6AP1 PRDX2 ZNF24 PIF1 CYP2U1 RGL2 MAML2 CD83 RPS4Y1 ZNF581 CKS2 HYCC1 GCA RPL41 CCT8 ITGB2 POLH TMEM70 SEPTIN7 MCTP2 UIMC1 KLF12 FLNA DTX4 BCCIP ADGRG5 PTPRO RNF149 PMS2 ZBTB43 MNDA NPEPPS SUMO3 SMAD4 NOB1 VIM TAPBP DENND3 LY6E ODC1 EBAG9 RASA3 LAMC1 DIPK1A LRPPRC RPL37A IRF7 ARMCX3 FLI1 TMEM263 FNBP1 CD86 LRRK1 PTP4A1 GSAP PYURF ZXDC IFT57 NOP53 TMPO EXOC4 ZNF652 HNRNPC SF1 TLE5 COXFA4 CHURC1 CUL3 FAM76B SACS VEZF1 TRIM73 DPYD CD151 MYCBP2 AP3B1 SFT2D2 FUCA2 NCBP2AS2 CEP85L PIGA PYCARD NFATC2 VAMP3 H1-3 MIDN GADD45B AHCY EIF1AY BTLA TRAPPC5 GABARAPL2 RNF125 UPF2 ZDHHC21 HLA-DMA MT1X RNF13 ATXN1 TPM3 CCND3 EVI2B MFF BCL9L UBTF TOGARAM1 MIEN1 KTN1 PLXNC1 GUCD1 SCAF4 YBX3 CDK13 GPX4 RNF130 NDRG4 STK40 DPEP2 HSPA5 PAF1 XRCC5 NT5C3A TP53INP2 SLAMF1 PHLDA1 DDIT4 CD96 HSPB1 GAPDH CNFN PAN3 BPTF ZNFX1 IRF1 RB1CC1 CCNL1 ITPKB SOD2 RPS29 ITGAL PTPN2 GAB1 HSPE1 SH3KBP1 SPATA2L CPSF6 TNRC6B PDCD10 CYRIA LHFPL2 UBE3A ELOC SYNE1 ANXA2 BEX2 ERICH1 ST6GAL1 RTF1 MAP2K2 MAP2K4 AFF3 WEE1 CD74 TLE1 CFL2 SRGN ENC1 RPL38 LTA4H SELENOF RIC1 PSD4 TRAK2 SDF2L1 KAT6A LSR PTK2 CAND1 MYO9B MPEG1 RPS2 RPS6KA3 TMEM243 CLTC SHFL SIRAL2 IFNLR1 ANAPC11 PFDN2 TRA2A RP9 CREB1 AKR1B1 ANKAR TCTN1 PRKX INTS6 CREM RAP1A XRN2 ATP1B3 ATP5F1E PLEKHA2 SMARCA4 BASP1 ATXN7L3B OSTF1 SFSWAP THRAP3 PTPRE TIMP1 NCOA2 COL19A1 NBDY SIGLEC10 RPL34 SLC30A4 TPST1 CYSTM1 DBF4 MARCHF3 KCNIP2 GLG1 GYG1 SETX HACD4 GPCPD1 GRK2 CD48 USP3 OAS1 CHD9 TAF3 POLM CD40 HNRNPH3 MX1 CRYBG1 SLC38A11 ATP6V0D1 HSH2D TAF1D CD200R1 ARL5A GPBP1 REX1BD GLUL FOXP4 NCF1 DDX21 TAX1BP3 FCHSD2 LHPP NRBP1 PTPRS CTSZ MAPK1 MOB1A RPL6 TAMALIN TRAF3 SERPINB1 RPLP0 CMTM6 UBE2K ARHGAP25 CASK LSM10 CD63 KIAA1143 IGFLR1 SGTB PTPRA MICAL1 HEXD FAM3C S100A11 ADNP LMNA PPP1R12A DESI2 KDELR2 RETREG1 ATP5F1C FAM107B SMCHD1 SNX8 PTTG1IP GTF2E2 CDK17 CDC37 PWP1 RNF41 PPP4C PTPN1 CTSC TUBB NELFCD IL10RA PIGB CD58 PPP1R16B SECISBP2L ZBED1 CYCS LYST MOB1B PARP8 CCT6A HMCES RASGEF1B KPNB1 BUD23 ATXN2L PRPSAP2 SELL RSRC2 SLBP NAPA BCL2A1 PARP9 IRAG2 EIF3M NOP10 PLEKHA1 SNX29 LRRK2 SIGLEC6 CLSTN1 SIRT1 METTL26 SLC12A8 RPL35 IL21R NECAP2 UBE2N EFCAB14 HVCN1 DIPK1B GALNT3 TPT1 RNASEH2B TNFRSF13C CFL1 MIA3 USP36 PLCL2 RNF7 PGAP1 ASH1L E2F5 TOX2 POU2AF1 FGR SYTL3 RNPC3 RNF138 CXXC5 NIPA2 SCAPER TWF2 PKHD1L1 ZNF721 SGSM3 DYNC1H1 KLF6 ACBD3 GALNT2 GCSAM TM9SF2 USP8 RPL36A EIF4A1 ERGIC1 GZF1 EIF1 DCK PSMB10 BOD1L1 FIP1L1 SSBP1 PRELID1 NGLY1 HERPUD2 NT5DC1 CCDC91 NFKBID SOX5 UBL5 RNASET2 GLCCI1 RPL11 MIGA1 SH3GLB2 RPS9 ZNF43 RGCC EEF1A1 KRCC1 FGD2 CSKMT R3HDM4 TLN1 RPL22 PALM2AKAP2 SYNE2 HOOK3 ZBTB35 TSPAN3 LAMP1 MT-ATP8 METRNL DDIT3 ST8SIA4 NANS MAP3K1 PRKRA RACK1 FAM174C MAPKAPK2 RUBCN CDK2AP2 NDUFB8 EIF3H RBM26 IQGAP2 PRKDC LILRB2 HSP90AA1 ST3GAL1 MTMR6 PXK UBE2E3 TMA7 NSUN7 IDS TAGAP NAA15 OXCT2 MYH9 EEA1 IRF8 RPS27L ITM2C HES4 ALYREF LARP4B PPP1R15A CTCF RPL7A SNX18 CHST11 ZNF703 MLXIP SERPINB9 WWC3 ZNF518B RAB37 RASSF5 BLVRB DGKA ETF1 ZNF737 KDM4C LRP10 SAV1 USP53 CDV3 ARAP2 FAS RASSF6 OTULIN SHKBP1 DERL3 CAPZA1 SEPHS2 DICER1 ITGAV NDE1 AKAP17A FOXJ3 ZNF280D UQCRQ CMTM7 CRY2 TTN IFI27 EIF3B CUL1 MARCKSL1 KIAA0040 TBC1D1 ZSCAN18 LRPAP1 CD38 NDUFV2 RBM27 TRIR PDIA6 PIBF1 COPS9 NDUFA1 LAIR1 CD19 GFOD1 ETV6 ZNF460 B4GALT1 SH2B3 SLC49A4 RPS24 SCN3A PCSK7 WAC MT-ND4L PRR13 SYNRG PLD4 HNRNPA2B1 CKAP4 SP140L BIN2 GMFB RBKS CBFA2T3 LRRC32 HLA-DRA PLCG2 CCL28 POLR1C SPIDR ATP5MG TUBB6 MPHOSPH10 AUTS2 RALGAPA2 H3-3B ANKRD44 PHC1 POLR2F AKAP9 ZCCHC7 MCOLN2 PHACTR2 GIT2 STK38 TALDO1 TMEM165 PHF3 TMLHE VEGFB RBM38 CARD11 SLC1A5 GPR137B GDI1 ALOX5 TNIP2 YWHAH PATJ TLE3 SNU13 ANTXR2 IL13RA1 RBPMS2 LY86 SLC10A3 RESF1 TUBB4B DUT GPR183 EMP3 BCL2L11 PCNX4 RASSF3 RNASEK RPL29 MTAP EGR1 IVNS1ABP HLA-DPB1 EIF3E VCP ATP1A1 PRDX1 TMEM258 STAT3 PGAM1 EHBP1L1 RGS1 ADAM28 NRROS STRAP RALGDS CD69 TAF7 UBE2R2 AP2S1 TNFAIP3 DESI1 PARVB BRD2 SLC25A6 SLC7A7 RHBDD1 TIFA CDKN2D GRB2 FCGR2B PKD1 TASOR2 TOMM70 TBC1D9B STAG3 NLRP1 FXYD1 SLC9D1 NAP1L1 MAPK13 USP28 LITAF CYP2R1 ARRDC2 TNKS2 R3HDM2 MAP3K8 DOCK8 STX17 HHEX TCF7 KLHL18 NOL9 KLF3 ACP5 SEMA4D SMC6 RPL26 CALR ABRAXAS1 APRT HNRNPH2 P2RY8 FOSL2 AP2A1 OGDH KAT7 UQCRH NCF4 DDX24 TCTN3 UCP2 SLAMF7 PFDN4 RBM33 RPL32 SFPQ TNFRSF1B SRGAP2C SLA PPFIBP2 ADAP2 MBD4 PLPP5 TPP2 C1QBP NIBAN3 CSGALNACT1 SLC12A6 HCK APP CARMIL2 SEC62 RETREG2 ID3 MAP4K5 NAAA INPP5D RSRC1 WASHC4 TRIM28 DNTTIP2 TMEM131L MAT2B NSRP1 PLIN2 ZNRD2 PUM3 ALG2 PABPN1 ETFB TMBIM1 HNRNPA1 EEF1B2 CSRNP1 GKAP1 DDHD1 DAD1 TARS3 TMEM9B THAP12 LIMD2 GPX1 SREBF2 CAPNS1 PIK3R1 IL2RB PSME2 RABAC1 IFI30 UBE2E1 HLA-E ZEB1 PAX5 RPS19 SMAGP EIF2S3 PPP1CA SEMA4B CD80 ZNF22 ASAH1 GNA12 CHPT1 RPL4 VAMP5 HLA-B SLC25A1 CD79A TPK1 IFI6 HLA-DOB SP3 SNRK MID1IP1 NUP133 CHMP2A MCL1 COX7C SERTAD1 S1PR1 CD9 PUS7L ITGB1 TOP6BL CYTIP TOMM6 UBE2W H1-10 QKI SYT1 CREBRF ISCA1 TUT7 MS4A7 ANP32A TLK2 CD24 TSEN54 KIF3B PELI1 ZNF595 ZNF644 SMARCC2 TFDP2 MRPS24 RAD21 MYO1E SBDS HLA-DQB1 ZBTB10 RBM3 RTN4R EIF4A3 KYNU KDM4B DGKD RBM17 SLC66A3 CASD1 PLEKHO1 INPP5F EPN1 KMT2A TMEM175 CAB39 IRF2 PECAM1 BHLHE41 NT5E SRFBP1 HMOX1 UBE2S ASPH DOP1B NCOA4 RPL18A ARL4D IDI1 ITGAX TXNDC5 SNX3 TIA1 PLEKHO2 CEP68 ZNF148 SPATA13 PAPSS1 HLA-C COIL G3BP1 RHOC OXSR1 TRAF5 RCSD1 LRBA MCPH1 NENF TMEM62 BACH2 FBRS SRSF5 SMARCE1 COMMD3 HEG1 FBLN2 SIPA1L1 LAPTM4A CREBZF PTPN12 SEC11C INF2 LAMTOR2 GPR18 GRHPR SWAP70 PRMT2IP ESYT2 ATG9A RBM34 PARP15 DOK3 SS18L2 SMAD3 DARS1 CYTH4 RHOG ZC3H15 S100A6 KANSL1 ARGLU1 SERTAD3 CDK14 LCOR PIK3R5 HIPK2 CARD8 EBI3 BLCAP GOLM2 FAM53B SYNGR2 GALNT6 PLEK GBP4 RASA1 ABCA1 TYMP PIKFYVE ACBD6 NCOA3 CASP8 NBEAL1 NUP88 AEBP2 ATOSA TLR9 EML6 GPATCH8 INSIG1 RASAL3 FMNL1 EFCAB13 AP1G2 DENND11 TSPYL1 CHST2 HDAC9 VOPP1 MYADM RAB31 RPL17 DAZAP1 C1orf162 CLIC4 HLA-F USP48 SIVA1 CYTH1 ARPC2 ZBTB44 WDR11 NFKBIZ CXCR4 BACC1 ZNF791 USP33 EMD CREBBP TAB2 SLC2A3 CWC15 PPM1M PRCP L3MBTL3 ACOT9 MTMR9 MGAT5 HEXB APEX1 UXS1 TMSB10 WASHC3 RPS18 JOSD1 RHOBTB2 TUBA4A DNAJC1 CD164 CCSER1 IL16 PPP1R14B SP1 FOXP1 POM121C SLC25A36 ROMO1 CNTRL ATP5MC2 PPP3CC LGALS8 DSE MMP24OS STK17B IL15 PPIA PPP1R3E FTL THOC7 DUSP8 LIMS1 OTUD1 ATP5PO ZNF385A MMP17 CDC42EP3 CTR9 WDR43 PTPRCAP BBX CNPY3 TCP11L2 RRAS2 RPL18 RAB4A JAK3 ZFP91 TRIO CDK5RAP3 MT-ATP6 LAMTOR5 FBXO33 BIRC3 ARPC5L ELL3 GPR160 ARHGEF18 CSNK1G3 TIAL1 EFHD2 THAP5 CCAR1 PPP1R2 TFAM MYL12B ATP5F1B SH3BGRL3 DGLUCY RPL13A TMEM123 RNGTT TRDMT1 MYLIP CEP135 BRK1 CD70 RNF141 RC3H1 CARMIL1 PPP2R5E MTCH1 TBC1D14 PRMT9 VAV3 RIPOR1 RHOQ SIN3B OCIAD2 RAB30 PHC3 IMPDH2 SRSF8 CPSF1 WIPI2 EPC2 CDK6 RFTN1 SLC75A1 MSMO1 PSME1 ARL4A RAD23B MEGF6 CUL5 TENT2 SCAI ACTB CLN8 POU2F2 FAM120A MAPRE2 ST6GALNAC4 BRWD1 PRMT1 NBN BHLHE40 DUSP15 CARS2 NR4A3 BCL7A ANKRD37 ZNF770 SELENOW CBLL1 PIK3AP1 NAMPT TMSB4X TFEB NEIL1 SH2D3A OST4 CGGBP1 SHMT2 ZEB2 GDI2 XBP1 FOXO3 PAN2 WDR45B MFN1 MAP1LC3B2 PRAG1 TENT5C LGALS1 IFIH1 SERF2 PMEPA1 SAMSN1 LRRFIP2 LYN LMO2 ANXA6 SMIM29 CNIH1 RPL9 MZT2A ATP6V0B PCBP2 CLK4 ARID4B MED30 BEND5 HNRNPD RPS15A RPL13 NIN ANK3 PMVK UBR4 PHF6 ARHGAP45 CCSER2 NUAK2 KCNN4 GRK6 RHOB SNN P2RY10 NDUFB2 CLIC1 KAT6B YLPM1 PLCG1 KBTBD2 NIPSNAP2 CNTNAP2 BCL2 ATF3 CYB5A YIF1A SMC3 CLMN AKAP13 MIF4GD HRK TET2 TBC1D7 TSPYL4 GEM ZFP36 PCMTD2 SMARCB1 SP100 SYAP1 IFNAR2 PI4K2A MPHOSPH8 TERF1 AMZ2 MIS18BP1 RPL7 TREML2 ATG12 MT-ND6 KLHL5 UBE2O STX16 FARP2 ARHGAP27 MYO1F SGTA PTPN6 TES DBNL SMARCC1 UGT8 PHF14 RAB11FIP2 SP110 EOLA2 SGK1 GSTP1 SUN1 MRTFA RNF139 CORO7 WHAMM PRKCE RPL35A PLP2 NDUFAF4 SETD7 TIGD3 DNM2 ZNF331 CNN2 MT-CYB ANXA4 IFITM1 PDCD4 BTG2 ACSM3 ZFP90 KAT2A MT2A RPS17 EBF1 TACC1 H2AJ TNFRSF13B TNPO1 DUSP6 RAB1A PAG1 CCDC88C RPS6 JMJD1C IQGAP1 ARHGDIA WASHC1 IFI44L DYNLRB1 DNAJC5B CXorf38 YPEL5 PELI2 PNRC1 HLA-DPA1 IL6 RRP12 ATP6V0C TPP1 GRK5 NDUFA3 DHX40 PIK3CG SYNC CD84 USP6NL FBXL17 PUM2 VCL EIF3L NFKB1 ATF7IP DNAAF2 ZNF292 BORCS5 RPL24 EOLA1 CHKB CSTB ZNF830 PRKAR1A STEAP1B PDE4DIP PSMA7 PNP COX14 RTRAF LEMD3 ADPRM ZNF318 HLA-DMB CDCA7L ZDHHC23 NDUFAF3 CDS2 PIEZO1 METTL8 CARHSP1 PRDM4 RAC1 RAB34 CCNH HMGN3 SLC25A28 USPL1 VPS51 MRPL33 MICOS10 SP140 SLC25A3 RNF126 BRD7 CST7 NUDT3 NSMCE4A TBX21 SLC3A2 GUK1 KCNH8 SNRPB2 MARCHF8 TMEM256 PRNP RRBP1 ZNF571 SIK3 CCDC141 STK38L MT-ND1 MTREX ZNF107 REEP5 XPO5 RBIS CD47 CD79B CNOT8 FAM117B TSPAN13 IRF2BPL CREB5 COMMD7 MEF2C NLRC5 NEK1 MRPS35 RPL30 RAB11A PMAIP1 STAT4 SEPTIN9 RANBP2 CMC2 RNPEPL1 VTI1B PDE4B WIPF1 FKBP8 EEF2 COPA SND1 WARS1 G3BP2 MTMR12 YBX1 GPR65 SF3B1 MBTPS1 STMN3 SLC25A29 ZNF639 KIF20B CBX4 RIOK3 ADAM19 DPM3 MBNL1 IFI16 GRN DTX1 PIM1 SPI1 AEBP1 HSPA4 RBMS1 ENTR1 ZFX TXNDC11 WNT16 CAPZB INO80D NONO STAMBPL1 PEA15 MTSS1 ZNF800 ZMIZ1 ZSWIM6 HP1BP3 PGLS TNF TRAF3IP2 NR4A1 SNRNP70 IRS2 MAP4K1 MBNL2 NME4 SRRM1 BACH1 HNRNPM DNAJB1 RPS10 MAP1LC3B GNA13 THOC3 BSG TMEM63A TRPV2 CHRNE ZYX APLP2 DDAH2 PEBP4 MCM7 ARHGAP24 DYRK2 CEP290 CEP120 TTC32 KRTCAP2 POLR2L PRKCB GMFG AP1B1 BRAF ADAP1 C11orf24 MBD2 MXI1 IKZF1 ICE2 LGALS9 HLA-DRB5 CD82 HSPA9 ZBTB11 GTF3A TMEM160 SLC15A4 CCDC191 CLEC2D RGS2 NUCLEOLIN PRRC2B ATP5ME NAP1L4 TSC22D3 PLSCR3 LST1 NT5C3B MIF DOCK10 MT-CO2 TMED5 MT-CO3 DUSP5 CAMLG SERPINB6 ARPP19 RUBCNL EEF1E1 KDM2A PLEKHG2 SMAP2 MAP4K4 BCL7B HLA-DQA1 SHPRH BBC3 C19orf53 EHD4 SIMC1 ILRUN PAWR ALDOA DDT HSP90AB1 ZBTB17 NUTF2 JAK1 CORO1B FAM177B KHDC4 ZC3H14 KPNA2 DSP SEC63 LSM14A MAML3 XAF1 BAZ2A MTPN OGA EEF1G ITFG2 COP1 PPDPF RCE1 PYHIN1 LARGE2 SCN1B CCDC88A ZNF101 FAM43A MOXD1 PFKL CDC25B INTS6L ZBTB32 ACYP2 NSMCE1 BST2 SUPV3L1 PRDM8 NDUFS5 MAPRE1 MANBA FCRL1 UQCRHL ATP5MK SNX22 BAK1 STAT2 PTPRK PRR7 VPS13C PLEKHB2 ADARB1 RPSA ODF2L RIPOR2 RO60 ERBIN RHEB ZNF395 CCNY CDC37L1 SNRPE RPS21 GLTP ABLIM1 ISCU PTDSS1 SLC16A7 TUBB2A RPS27A DAPP1 UBE2Q2 PTPN7 REPIN1 MAP9 SYNJ2 SEPTIN1 HNRNPU ZDHHC19 ARID5B HSF1 SGF29 EBPL GNB4 CNOT4 TLE4 ARL4C CYSLTR1 CIB1 CYBA TRAF1 CASP9 FBXO10 ARFGAP3 GABARAPL1 ATAD5 ATP6V1F SLTM EPB41 RUFY3 CWF19L2 RASGRP1 GSN SRA1 RAB3IP NSA2 RNF11 C12orf57 AGPAT5 PCBP1 MOB3B RPS13 IFNAR1 MACO1 FCRL2 PLEKHG1 AGFG1 KNL1 SESN3 ACP1 OLA1 SEMA7A MRPL3 TP53I11 ZBED5 LY9 SRSF2 KCTD7 PER1 UTY PRKCSH TUBA1A

Column: 41467_2023_38810_MOESM4_ESM.xlsx-Supplementary_Data_File_1-Unnamed_2
Caption: suggested that the ABC population can be subdivided into “Classical ABCs”, “Anergic ABCs” and “CD**1**  Supplementary Data 1
Genes (795): HLA-DOA PTRHD1 CD69 PPM1M ODC1 FXYD1 IRF2BP2 CFLAR TCIRG1 PALM2AKAP2 TAPT1 PTPN6 ALG13 HLA-DQB1 PEA15 CD47 NR4A3 HSPE1 LDHB PSAP WHAMM UCP2 SPTAN1 TBCB CD164 FGR PPP1CC TNIP2 TRAF4 CLEC2B FTL NUP58 MACROH2A1 ADK ATP5MF RUBCNL ARPC5L HMCES SPI1 ENO1 FAM107B UTRN CEMIP2 PRKX SEC62 DAPP1 BCAS2 LPXN RNF213 CSK OSBPL10 NCF4 FARP2 CCDC141 ATP5F1D CAPNS1 LGALS9 MARCKS BASP1 CYP51A1 GRK6 RGS2 ARL4C CYTIP JCHAIN AP3B1 NAA38 TCL1A CD82 SHMT2 RPLP1 TXNL4A MICAL3 H3-3B CHCHD2 MIDN LAPTM5 BCL7A JUNB PSMB9 STAP1 FCRL2 CNIH1 RPS27L ZC3H12A RPS24 ADD1 IFITM2 GNG2 BTG1 PTP4A2 MKNK2 HLA-DOB SLC38A1 SERPINB1 YPEL5 CLEC17A TP53INP1 S100A4 TBC1D10C ZFAND5 RABAC1 GPR183 DOCK10 CCR7 KDM6B SYTL1 NICOL1 VEGFB ATP5F1A LBR PLEKHO1 NBPF10 CNN2 SLC25A6 HLA-DPB1 NFKBIZ ATF7IP GPR137B ISCU IGFLR1 EMB SP140 HIPK2 FCHSD2 ST8SIA4 DDX21 LIMD2 E2F5 NIN CTSH CMTM7 COL19A1 SELENOF IRAG2 SLC9A7 HCST PLXNC1 CCDC50 VPS37B MX1 RCSD1 MBNL2 S100A10 CLIP1 GPR18 ATP6V0B SMIM14 HVCN1 LAT2 EIF1 CLIC1 SRPK2 SYNGR2 ATP5MC2 TSPAN3 NIPA2 GALNT2 RAB5IF ARL5A MYC CD37 ZFP36L2 SGPP1 CYTH4 LY9 RBM38 NFATC2 CDKN1A PTGER4 PTK2 PACS1 CLEC2D CYCS ANXA2 PRELID1 SUMO3 EEIG1 SBDS STAT3 JUP MEF2A APPL1 FAM53B ATP5MK YPEL3 POU2AF1 TNFAIP3 KMO DRAP1 TALDO1 PDE4B ZNF107 ISCA1 BANK1 HRK PPP3CC CHMP7 CALM1 NXPH4 EAF2 RHOB PPIA NDUFA13 SRSF2 RPS14 LITAF TLE5 BTLA DNAJC10 PMAIP1 ARF4 PMEPA1 ATP1A1 TLN1 SECISBP2L CSGALNACT1 ZNF331 ITGAX NR4A1 SH3BP1 XBP1 PPP1R15A HHEX RILPL2 TOR3A TAGAP NFKBIA SMARCB1 NOTCH2 AFF3 SNX3 ZFP36L1 MOB1A ENC1 BAX BACH2 EMD CAMK2D SLC75A1 PDE4D FCGR2B LSP1 CFL1 RALGPS2 PDE7A SEC61B MCM5 ALOX5 MED30 PLD4 SNX9 MEF2C SEMA4B GADD45B NAPSA NEDD8 RPS20 TFEB PTPN18 CREM GSTK1 RPL23 OGDH CHCHD10 WIPF1 KLF10 SIPA1L1 ZFP36 SELL PIP5K1B BRI3 OST4 SNX22 P2RX5 RFTN1 MANBA SERTAD1 UBE2E2 JUND AKAP13 SOX5 PTEN CAPZB MTSS1 CCND3 CYRIA PKM THRAP3 LTA4H LY6E MYO1C GUK1 CYFIP2 IFNGR2 MDM4 CD22 HLA-DMB GRB2 ISG15 PDLIM1 FUT8 PRKCE ARPC4 ANKRD44 BLK ARHGAP4 ARPC1B CXCR4 NME2 USP36 TLR10 GNG5 MYO9B CBX4 IQSEC1 STK17A ALOX5AP CD52 ATP8A1 PIM3 RAB11A RB1 BCL3 VAV3 ATP6V0E1 ARPC2 ATP5MG LHPP HLA-C ATP5F1E BACE2 TUBA1A RPL36A PTPN1 VIM EZR MARCKSL1 MAPRE2 ARID5A ACTG1 PABPC4 ZBTB32 SQSTM1 RPS18 PLP2 MID1IP1 PPP1R15B ITPR1 EHBP1L1 ALDOA ELOB PHPT1 MCL1 ANXA4 ZCCHC7 LYN CALM2 TACC1 TENT5C CLK1 FOSB DNAJA1 CIAO2A EIF4A3 STT3B HSPA8 SOX4 TSC22D3 SLBP PLEK TXNIP YWHAH MIF TNFRSF1B NBPF14 CDC42EP3 SLC25A5 SINHCAF HIGD2A TRIR TBC1D1 ZDHHC21 IFRD1 TUBB CPNE5 PFN1 PTGES3 FAM3C CDK13 CDCA7L PAX5 BORCS5 RHOA FCRLA PCDH9 RGS19 MBD2 PELI1 SS18L2 S100A6 PTMA CD1C ATP5F1B POMP AFF1 EEA1 CD81 MS4A1 PTPN12 NRIP1 IL4R PTP4A1 PTPRCAP PGLS PPP1R18 PHKB PPDPF EVL PYCARD PPP1CA SARAF KHDRBS2 H2AZ1 LGALS1 ADD3 JUN UGCG MACROD2 BPTF ITGB1 LPCAT1 KDM4B CD72 IRF8 H3-3A HDAC9 PCSK7 EIF4E SPIB TMPO VPREB3 GDI2 KLK1 HECTD4 MRPL40 HCK SELENOK PLCL2 MICAL1 MAP1LC3B SMAD3 IDS CSRNP1 CORO1A CASP8 MSI2 SP100 AHNAK SRM SERPINB9 REL RASGEF1B CALR RACK1 GRHPR IL10RA SREBF2 AIM2 CXXC5 HSPB1 ADGRE5 C1orf162 IER5 STRBP RPS4Y1 TTN CTSZ APBB1IP INSIG1 ATP5MJ BTG2 DOK3 FTH1 SP110 EIF2AK3 PNRC1 ITM2B RNF141 NIBAN3 FOXO1 SLC25A3 TKT GABARAPL2 RAB11FIP1 STX7 PTPRJ TCF4 RPL27A GNAI2 FCRL5 SIPA1 KLF6 DGKD CD44 OGT UBL5 CD38 HLA-DQA2 RIN3 SIGLEC10 SUB1 HLA-DRB5 MAP3K8 TUBA4A CCDC191 CBFA2T3 CHPT1 MXI1 FCRL1 GABARAP CDKN2D EIF1B OAZ1 ANXA6 TUBB4B OPN3 SEPTIN6 B4GALT1 COX8A KLF2 GNA12 ETS1 RHOG RANBP2 KRAS OTUD1 SP140L ARPC3 CXCR5 CD86 IRF1 P2RY8 SESTD1 NCK2 EBF1 ATP6V0D1 DUSP1 HIF1A LAMTOR5 PARP15 HLA-B ACP5 SSBP2 TXNDC5 MGAT5 KPNA2 TRAPPC1 EGR1 PTPN22 ZBTB10 AP2S1 SAT1 EEF1B2 MCTP2 ITM2C EFHD2 RGCC CALHM6 TMT1A ST6GAL1 PRDX1 RNASET2 VOPP1 TBC1D9 CHLSN CD19 BIRC3 SERF2 AKT2 YBX3 FCER2 DBNL ECH1 CD27 ARID5B GTF3A ADARB1 DUSP5 PHF20 HLA-DPA1 CITED2 FOS IER2 SCIMP NDUFB2 PLEKHA2 LRRK2 UQCR11 TWF2 IDI1 CYB5R3 CMTM6 NLRC5 ACTB RASGRP1 ZEB2 CLMB SRGN TM9SF2 ATP5MC3 CHMP1B TPM4 POU2F2 ZNF318 ECI1 NFKBID BRK1 CDK2AP2 PARP1 TNFRSF13B PLAC8 CCNL1 SOCS1 DUSP2 IFI30 TFEC KLF3 HLA-A MBNL1 ARPC5 CAPG MYL12B BACH1 RGS1 PER1 FOXP1 GLUD1 SSBP4 HLA-DRA ITGB7 LTB PGAM1 HSPA5 CD79A TMEM123 AGPAT5 S100A11 NOP53 UBC JARID2 CDK6 RABGAP1L CD55 NCF1 CD99 NUDT4 NSD3 CRIP1 GAPDH CD63 ERAP2 EVI2B MZB1 TLE1 HLA-DQA1 TRANK1 RNF19A CHRAC1 PLPP5 ARHGEF7 DDIT4 PHACTR1 KIAA0040 CUTA NFKB2 PCBP2 B2M SNX29 CYB561A3 PTPN2 LYST NFATC3 SELENOW HLA-DMA COTL1 MTCH1 AEBP1 SNN CHD1 RAB30 PPIB FLNA TCEA1 TUBB6 PPP1R14B EIF5 HIP1R SYK ERP29 H1-10 NEIL1 USP8 EMP3 NDUFS5 CD79B TCTN1 EEF2 ATP6V0C POLR2L HERPUD1 TOMM6 PBXIP1 NAMPT NFKB1 PLCG2 SET SKAP1 GRN TMSB4X ITGB2 ATP6V1F DNAAF2 CD74 H2AZ2 ASAH1 MAP4K1 ARL6IP5 NBEAL1 RPL41 MYL6 PPP1R14A CAPN2 VASP LILRB1 WSB1 BCL2A1 OAS1 ARHGAP25 GGA2 PIKFYVE SLC2A3 FKBP1A TSPAN13 CD24 RAC2 APLP2 MPEG1 TPM3 TMA7 SMAP2 ADAM28 SNU13 NR4A2 DUS2 RELB LBH SPTBN1 POLD4 HLA-DRB1 PIK3IP1 CD83 TMSB10 BLOC1S2 NDUFA11 RAB29 CORO1B DDIT3 TPI1 ATP2A3 RHOH SH3BGRL3 PTPRC H1-2 PDIA6 SNX2 SAMD9L GSTP1 TAGLN2 RERE MARCHF3 TOMM7 TXN RPS29 THEMIS2 CBLB GPCPD1 ATP5IF1 NRROS CIB1 JAZF1 FCRL3 MYADM UBR4 LRRFIP1

Column: 41467_2023_38810_MOESM1_ESM.pdf-13-CISH
Caption: in keeping with the definitions used in some previous flow cytometry-based studies16,34 (Supplementary Fig. **1a, b**)  Supplementary Information
Genes (18): PVR HK2 AHR SSPN SLC5A3 LIF STARD9 PARP12 SOCS3 STXBP1 GBP7 HLA-F LAMP3 OBSCN SLC24A1 STRIP2 VASN DDX60

Column: 41467_2023_38810_MOESM1_ESM.pdf-13-MAP3K15
Caption: in keeping with the definitions used in some previous flow cytometry-based studies16,34 (Supplementary Fig. **1a, b**)  Supplementary Information
Genes (18): ZBTB18 RAPGEF4 HSPH1 FNIP1 TP73 GRIK2 ATP10A PKD2 INSYN2B TFCP2L1 ACSBG1 ST8SIA1 SYN3 DBNDD1 RPRM SEMA6A EML5 RANBP17

Column: 41467_2023_38810_MOESM1_ESM.pdf-13-ATP2B4
Caption: in keeping with the definitions used in some previous flow cytometry-based studies16,34 (Supplementary Fig. **1a, b**)  Supplementary Information
Genes (17): HLA-E ZBTB32 ADGRG5 TDG GGN STK38L SCIMP FLT3 SIGLEC6 HLA-G GAS2L3 RSAD2 CDH17 SEMA6D PIK3R6 VWA3B NEK2

Column: 41467_2023_38810_MOESM1_ESM.pdf-13-TET2
Caption: in keeping with the definitions used in some previous flow cytometry-based studies16,34 (Supplementary Fig. **1a, b**)  Supplementary Information
Genes (17): CASTOR1 IL2RB RUNX2 PHF11 CD3E MX1 CD8A SLFN12 CSF2RB SOCS2 NLRC5 ARHGAP19 ZBP1 SLFN12L OAS2 CTSW RAG1
